Gene lists read by software from the paper's tables and supplementary files (Rummagene). Names were converted to human gene symbols, whatever the organism studied; row order is not kept.

Genes (6): GPX5 GPX7 GSS MAP3K1 NRAS RAF1
Column: v1.xml-Table_2-Gene

Genes (14): APEX1 GCLC GPX5 GPX6 GPX7 GSS GSTA5 GSTM1 GSTM3 MAP3K1 MAPK9 NRAS RAD52 RAF1
Column: v1.xml-Table_3-Gene

Paper: PMC3124814
